Paper: PMC11842253
Gene lists read by software from the paper's tables and supplementary files (Rummagene). Names were converted to human gene symbols, whatever the organism studied; row order is not kept.

Column: DataSheet3.pdf-19-Unnamed_0
Genes (33): MOGAT1, ERG, RASSF1, RAC1, IL10RA, SRF, TGFB3, PKD1, PPARGC1A, CYP1B1, TGFB1, HSPA5, BRD4, NFE2L2, PPARG, NR5A1, SNAI2, NOX4, OGA, FAS, TFAM, INSIG1, PROM1, ACOX1, GSTO1, F2, HNF1A, PNPLA2, MRTFA, EDN1, MRTFB, RUNX1, E2F1

Column: DataSheet3.pdf-20-EDN3
Genes (36): VEGFA, GLI1, PRKCD, HNF4A, SNAI1, IRF2, RXRA, VDR, HNF1B, ESR1, TP53, YAP1, RBL1, GATA1, KLF5, NCOA2, LPCAT3, FOXA1, KDM1A, BMP4, FN1, IGFBP2, PPARD, RELA, INSR, CCND1, ERBB2, THRB, NTRK2, ERBB4, NFYA, HGF, E2F3, SPARC, BTG2, VCAN

Column: DataSheet3.pdf-22-PDGF_BB
Genes (38): TNF, GATA2, CEBPA, GCK, CDKN1A, SREBF2, IL6, NGFR, HMOX1, INPP5D, EGF, MAVS, NCOA1, IL17A, RUNX2, BHLHE40, IL1B, IL1A, NR3C1, RIGI, TBX2, SCAP, TARDBP, TXNRD1, HFE, KLF6, SH3TC2, RABL6, MAP2K5, TLR3, F3, GSR, GPER1, CSF1, NUPR1, SASH1, MAPK7, ELOVL3

Column: DataSheet3.pdf-23-RB1
Genes (38): E2F2, IFNL4, MIF, TLR7, TGIF2, CHCHD5, IGF2, ALDH3A2, E2F6, TRIB3, BACH1, EIF4G1, AGO2, FOXM1, CXCR4, IFNL1, SOD1, H2AZ1, XDH, ZFP36, ERN1, MAP4K4, ATP7B, PTN, PPP2R2A, ACSS2, EP400, ETS1, DYRK1A, MFSD2A, SIX2, PPARGC1B, ELAVL1, ATF4, AIRE, CITED2, BNIP3L, COMMD1

Column: DataSheet3.pdf-30-FOXJ3
Genes (33): MRPL18, FZD9, SOCS2, NQO1, SPOCK2, GLIPR1, RPUSD3, RCC2, RPAIN, NFIX, SLC31A2, THAP11, SCMH1, NUDT2, H2AC6, FOXO3, COP1, SDC1, TAP1, ST6GALNAC6, LEPROT, IDH1, GLUD1, SDC4, SURF4, LETM1, TFPI, MORC2, POLR2C, NETO2, NEDD8, PLEKHB2, TALDO1

Column: DataSheet3.pdf-31-TIMM23
Genes (12): TNFRSF21, TUFT1, SLC9D1, UBE2Z, TRIM35, UBE2Q1, UBE2G2, UBIAD1, UBFD1, ZHX3, ZNF358, TIMP2

Column: DataSheet3.pdf-32-AARS; DataSheet3.pdf-32-AARS_1
Genes (12): B4GALT5, BOLA3, CANX, ARIH2, ALDH18A1, ABL1, COMMD1, C17orf58, CETN2, CCNI, COQ9, ILRUN

Column: DataSheet3.pdf-33-COX7A2
Genes (33): NEDD8, CTDSPL, FOXJ3, NQO1, FBXW4, MORC2, GLIPR1, NETO2, LEPROT, RPUSD3, FZD9, LETM1, EPB41L4B, H2AC6, CTRC, FADD, SDC1, PLEKHB2, IDH1, FHL2, CPD, COP1, GLUD1, NFIX, FAM168B, RCC2, FOXO3, SCMH1, POLR2C, MRPL18, NUDT2, RPAIN, ETV4

Column: DataSheet3.pdf-34-SDC4
Genes (22): TIMP2, TAP1, TALDO1, THAP11, ZHX3, SLC9D1, UBE2Q1, SPOCK2, TFPI, UBFD1, TNFRSF21, SOCS2, ST6GALNAC6, SURF4, TRIM35, TIMM23, SLC31A2, TUFT1, ZNF358, UBE2G2, UBIAD1, UBE2Z
